Source: Rummagene, which extracts columns of genes from supplementary tables. Genes are given as human symbols even where the study used another organism, and not in the table's order.

Genes (2146): GSE1, MRPL24, MYO1E, DHRS3, CSNK1D, GPX3, ANK1, C10orf71, GRAMD1B, WDR20, TRANK1, LOX, SLC7A10, GRB10, CTAGE1, BMP8A, OVOL1, DCUN1D3, MOG, LCN10, IQCK, RPS6KL1, FAM171A1, NFKBIA, NEURL1, C1QC, YTHDF2, HDAC4, RIN3, MCCD1, AXL, NT5DC2, ANXA2, TMEM45B, SLC8A2, PTPRF, SENP5, PEX10, GLIS3, SBF2, CACNA1H, EPPK1, FAM193A, HMGCS1, NPAS3, CAPN2, SERTM1, DAG1, TGFB1I1, C4BPA, WHAMM, TRIM29, ELFN2, POLA2, IKZF1, IQGAP2, RPL23A, CPQ, EFCAB8, ZEB1, TOLLIP, HK2, CMTM1, AHNAK, ROBO2, SECTM1, HENMT1, TMEM114, ZDHHC5, EXTL1, FLRT2, IFT27, CCDC70, CUL7, RALGDS, PRSS27, ACTN3, CLMN, GRHL3, ASAP2, VPS41, GNAL, TMPRSS6, PRKG1, ANGPTL6, SIGIRR, GAS7, MPP7, SYT8, MUC5B, ANO4, SEC61G, ACSS2, BICDL1, TRIM38, ZNF598, HS3ST3B1, CD37, RNASEH2A, SYNGAP1, EPSTI1, BLK, SUCO, KLHDC7B, RINT1, ALDOA, ERC2, PPP3CA, MAEA, AGPAT2, CCHCR1, DDX39B, NLRP1, KAZN, WDFY4, PYGO2, DYNC1I1, FKBP1A, ZBTB39, CHGA, ANKRD16, ZNF831, ANXA13, NNMT, WIPF1, SYDE1, PRR5-ARHGAP8, NTRK3, DNHD1, COMMD8, IFITM1, ADPRHL1, DNAH17, MMP10, CLDN16, TWIST2, MEF2D, PEBP4, TPO, PPL, KLK11, TSPAN16, ENTREP2, GIT2, CUX2, TMEM39B, SAMD11, ZDHHC23, TRIM48, STAG1, PHF13, IL38, OCIAD2, DAP, CD6, KLHL5, TMEM176B, DIS3L, IL1RN, CUBN, JPH1, MTBP, PCSK2, ANGPTL1, CHRNA9, ADGRL3, ERC1, CYBRD1, TIMP2, PDLIM4, IGFN1, PACS2, ZNRF3, SEL1L3, DENND1B, FEZ1, COL16A1, MC1R, PGLYRP2, FHL5, AGL, EHF, DKK4, PPP1R14A, KCNQ2, PON1, TMCO6, MVK, STX8, MGAT1, SFTPD, SORBS3, OSBPL3, N4BP2L1, H2AC1, PGAM1, VAMP5, RBPJL, SOCS2, LRP5, TEAD1, RHOD, HUNK, TSPEAR, COL15A1, PPFIBP2, PITPNM3, LMF1, MAML2, PDE5A, SEC14L2, SIM2, USH2A, DNAJC11, GCH1, ARHGEF1, GRID2IP, SCNN1A, ADCY8, DNAH1, HLA-DRA, TEAD4, TPM4, COX15, RSBN1, KLHDC8A, LOXL3, VPS53, SPECC1, C9orf152, SLC15A2, MAP3K11, SETD2, MBP, PPP1R10, SGK1, SLC35F3, COL12A1, MICAL3, USP13, NR4A3, PLPP3, ADGRF4, REPIN1, PLEKHG5, COX16, SLC39A7, TRIM44, CDK5R1, STK24, COL11A2, BCL11A, BEND7, GPRC5B, GRIP1, CMKLR1, RBM17, TBC1D2, VAX1, TUFT1, UST, ZBTB9, MUC20, ZNF608, TMEM174, NTRK2, BANP, YY1AP1, NKD2, RTN4IP1, PTPN14, SNCAIP, PRDM16, MRPL4, ABLIM1, COL26A1, SGK2, LRCH1, TNNT2, BBOX1, GMDS, SRRM4, RAB24, GCLM, HCRT, VWF, CELF2, KIF19, GABBR1, MACC1, TDO2, SMIM14, RNASE11, IL32, AMT, VEGFA, SLC12A3, MUC16, ITPR1, ZC3H18, SPATS2L, CEP85, MYO1C, SCGB2A2, VPREB3, SIK3, SUCLA2, BEND5, HRH2, TESC, YIF1A, ADAM19, SLC15A4, FAM131A, CDH23, RASAL1, SCN5A, TRIM10, SLC35G2, TTC19, FAM209B, ULK4, PYROXD2, TMEM154, PRTN3, OLFML1, MUTYH, IQCE, SNTG2, HSPA12A, ABTB2, EEF2KMT, SLC4A1AP, NIBAN1, KIT, TDRD6, BCL6B, ARHGEF37, NT5DC3, CDH13, PLCE1, KCNC1, KCNJ16, WDR27, CD200, BTN3A2, COL27A1, PLXNC1, PRICKLE2, S100A9, SHANK2, CD81, PARD3B, ABHD16A, GRIN2B, S100A13, ETNK2, PTPN5, FOLR1, FBXO2, LHX6, SPATA9, RPH3AL, SOD3, IDO2, DYNLL2, MANEAL, TGM1, ESPN, FHOD3, CLCN1, LYRM9, MAS1L, SLC2A9, CBLN4, KALRN, COLEC11, R3HDM4, CASP5, GPER1, NCKAP5, SLC9A1, CYSRT1, SORCS2, SAXO4, TC2N, LAMP3, NFATC1, CHDH, PARVA, NMB, PARP4, ETV3L, GJD4, SULT1A2, RNF115, F11R, TNK2, PAX8, SIGLEC12, SYN2, MROH6, RNF145, DOCK3, MACROD1, OASL, MAPRE3, FAM107B, PLA2G1B, ALKAL2, AGRN, TENT5A, SCUBE3, TET1, BIK, NAV1, ZC3H3, MMRN2, MAN1C1, TMEM273, GRIK5, PUM3, ZBTB25, SAP30BP, GALNT2, NECAB2, DIP2C, ANKFY1, OR4A16, HOXA1, AKT1, ANKS1A, TMEM132C, PKP4, FBRSL1, FAAP20, AP2M1, TNFSF13, CUL1, GALM, TANGO6, SLC38A11, AP4S1, C11orf21, TOM1L2, ACTMAP, SLC17A5, STARD13, SPATA12, IQSEC1, ZNF445, NKX2-3, HSD17B12, WDR81, FUT6, MARK2, ATP6V0E2, MX2, AQP9, LAG3, ECE1, PTK2, ELMO1, SPATA13, ZMIZ1, CIB3, KIF3A, IGSF9B, CSMD1, FOXO3, RPS6KA2, HSPA12B, HECW1, IGF1R, AGPAT1, ZDHHC1, LHX2, SNAP23, VIL1, MYO10, PIK3C2B, LTBP3, SLC11A1, ADAM30, HPCAL4, ALDH4A1, DVL1, HLA-DPB1, PDE3A, MGLL, SMCO4, KCNAB2, PIP5K1C, EEPD1, ZDHHC2, UTP4, DNMT3A, GARIN5B, DAGLA, CTPS1, SLC66A3, CYTH4, PRKCH, JAML, CD44, ATXN7L1, CARD9, RD3, FBXW11, IL16, CHST11, TMEM95, ZNF577, ARL4C, NT5C2, CDC25A, KCNK9, RASSF5, SLC39A2, MATCAP1, AHCYL2, EFHD2, NTF3, FNDC3B, SLC44A2, PLAAT3, ADCY9, PCK1, PRM3, CDCP1, PMAIP1, MXRA8, ESAM, GSG1L, PON2, MAP7D1, IGFL2, ZBTB47, TM4SF5, KRT15, SLC29A1, LRRTM4, IFIT3, TRPC6, PBX1, GABRG2, ZBED2, TTC39A, FAF1, PADI3, NOD1, REC8, KDM3B, LRRK1, RCC2, RNF216, ECT2L, PHC2, CLEC14A, GNB4, CDIN1, TNRC6C, RARG, NINJ2, HOXC4, SYNPO, HCN4, LAMC3, RYBP, VXN, RAB37, MORN4, PRKCZ, BUB1B, VTI1A, SLC35F6, LAMB3, EIF4E3, PELP1, CALCA, DST, TNIP1, CST9, APOBEC3D, LAMB2, SLPI, TMEM51, CLEC16A, GNG2, PITPNC1, ATP9B, CCR6, CLDN19, ERLIN2, SYT10, NUDCD1, SIPA1L1, KCNT1, CBX1, PALLD, ARHGEF7, PLEKHA4, GLB1L3, TGFBI, NEURL1B, ITPRIP, HGF, HMGXB3, GAS2L2, CYB561, CD300LD, POU3F1, ICAM4, CTBP2, SCARB2, PTPRS, CD19, PYCARD, GLIPR1L2, FOXJ1, F5, ARHGAP45, TMEM92, SPACA1, RILP, NDUFC1, CD82, FGD6, ASCC1, ARHGEF17, EHMT1, B4GAT1, HAGH, TMEM132A, SPIRE2, CACNB4, MAP3K6, TBPL1, PLA2G2E, TPD52L1, ROR1, DMBT1, IFI16, CIITA, TRMT2A, ACP5, RADIL, ROR2, P2RY2, CDK6, BACH2, HNRNPA1L2, C19orf33, SLC26A4, MISP, FOXL1, NOTCH2, HNRNPUL1, NID1, FGF1, TCEA3, CPLX3, STRIP2, TCL1B, MTHFD1, KCNJ12, RUNX1, SLC22A2, NRXN2, PSMG3, CHD2, HYAL2, RNF213, KMT2A, WDR90, MOB3A, IGDCC4, MGAT5, TRAF6, VAC14, TG, PRR5L, APPL1, RAB40C, FAM20C, PRKCE, RIIAD1, BSG, IFRD1, PSORS1C1, DENND2B, HOXA4, CAPN1, SLC6A11, OTX1, NRN1L, SEPTIN8, MARK3, PPP2CA, NPC2, RASA3, WDR1, PHACTR3, TRIM66, TP53RK, LONP2, CLMP, RBP1, CCDC12, BPGM, RAI1, WASF2, CCN4, PCDHGA2, DERA, SERPINA1, GCC2, CAPZB, GPC6, NHLRC1, GJA3, USP43, FAM178B, RRAD, EZH2, CEACAM7, FCHO1, CARMIL2, SEC16B, FCER1A, FER1L5, ADAMTS5, FUOM, SNRPN, VPS37B, FGGY, DIXDC1, BLM, NPBWR2, CAMTA1, CRYZ, IGF2BP2, SPON2, CHD5, ITGA1, WDR86, ARHGEF10, NCCRP1, MMRN1, NECAB3, TMIGD2, CHRD, PHRF1, EPS8, ALKBH5, ARHGEF4, SORBS1, UBXN11, SLC25A10, DRD2, RUNDC3A, SCP2, NEU1, MPIG6B, TRPM4, PHACTR1, GFOD1, PFN4, SSU72, CFAP90, ACTN4, SRSF1, SCN8A, RWDD3, RFTN1, MTCL3, BNIPL, HTRA1, BRSK2, MDFIC, SERGEF, BAAT, NOTCH3, GNAS, PML, TIMM44, FAM124B, OR8D4, TCIRG1, SLC10A5, TMEM67, SPATA2, MEIS2, RBM4B, GREB1, SMAGP, NDRG4, GTF2IRD1, AK1, EFNA3, C5orf24, MGRN1, SLC24A4, ZBTB48, RBMS3, ASTN2, FKRP, IL11RA, INPP5F, ZFHX4, CBLC, SPATA7, RPN2, TINAGL1, ETS1, UBE2L6, SLC25A13, UBXN10, FOXP1, SULT2B1, OR2A12, IPO11, AMHR2, WWOX, NTS, GPRIN1, TAFA2, BRME1, HTT, ZIC4, SEMA4A, ITGA6, MAMDC2, KDM2B, ZNF518B, PAK1, EPHA10, CLEC4G, DNASE1L2, SIAE, SLC35B3, ACAP1, PXDC1, EPHB6, IRX3, PC, PEX14, UBE2N, TRPM5, FGFRL1, FGFR1OP2, DNAJC17, KIFC3, SCGB1D2, RDH5, OPCML, EDN2, TMPRSS11F, GANAB, GRB7, PITX2, DLX2, FEZF2, OPA3, AGAP1, FAT2, PAPLN, LRRC26, TIE1, PPCDC, GPD2, S100A2, SMAD3, MACF1, ATP2B4, TMEM120B, KREMEN1, FAM53B, RAD21L1, GPT, MECOM, GIMAP5, ADAMTS14, ADPRH, ANGPTL2, PIK3R6, LFNG, SUGCT, DOCK4, MTA1, WSCD2, MRPL50, GLDC, GFI1, GAP43, SNAI1, ZBTB7B, FAM184A, TTC17, PDE2A, LINGO1, CDH11, PXDN, PARVG, ALS2CL, EP400, THY1, TCHH, ADAP2, DCAF5, ACLY, MACROH2A1, NMT1, GLP1R, LRP4, ALG9, PLSCR3, MAPK8IP3, KSR1, IL5RA, GPR68, S100A16, ATP10D, UQCC4, OAS2, DNAJC27, SP140L, LSM2, GAPDHS, BCKDHB, LOXL2, LYNX1, SIL1, IRAK4, TMC8, COLGALT2, SBNO2, GIMAP4, GARIN2, USP7, DAND5, FFAR3, TMEM140, SNX29, CMC2, PEA15, RHOBTB1, C4orf36, AIP, CCDC146, ERICH5, FOXK2, CELSR2, ADARB2, DIO2, DMKN, DKK1, FANCC, C19orf38, PNKD, CORO2B, CCND3, MTHFD1L, KRT7, HTR6, THTPA, KDM2A, MIER2, LGTN, COX10, PSMB8, CARD14, R3HCC1L, MAL2, OR2C1, SLC4A2, DNAJB8, NEU4, DAAM1, TRPV3, FHAD1, GPR183, ODAD4, CABP1, OR4A15, SLC39A3, DNAJB2, RAPGEF4, SLC6A6, LLGL1, TMEM131L, TRAM2, ZNF709, ZMAT3, UHRF1, ZFYVE21, MYO16, ZDHHC11, ZFAND4, FOS, KRAS, MCM7, LTB4R, TMEM163, CYP2E1, ACAP2, GSN, SNX8, DPEP1, ATAD3C, ADAP1, ABCA4, KIAA0319L, LRRC20, SKAP1, ETV6, ZNF236, LPL, ZEB2, ZNF219, MYO1B, HIF3A, SKI, C3, AOC2, PHF23, ZYX, ARID3C, TCAIM, KCNQ1, DUT, ZNF264, ENTREP1, GLS, TRAPPC9, SPN, PIWIL2, VARS2, TDRD5, RIPOR2, PLCD1, FSTL3, MAFF, COTL1, ADD1, TPM1, MRPL44, PALD1, MCC, KCNAB1, SYNJ2, SHANK3, ATP1B1, NPR3, CGAS, SLC4A7, NR2E3, PKHD1, MAVS, SDC2, GCK, IGFBPL1, POR, ABCA2, SMG6, COL4A3, CADM3, AKT3, CALD1, SGMS1, AMER2, SLC35H1, ZBTB16, MAPKAPK3, SACK1A, BNC1, P4HA1, ZNF837, CXCL2, AFF1, VEZF1, RTN2, GPR137B, CEACAM5, FOXN3, PHOX2B, ERP29, HLA-DOA, GALP, GABRD, TBCK, CPA1, TFAP2A, CARD18, TMCO4, VGLL3, KHDC1, MORF4L1, HHIPL1, NDRG1, CBY3, UQCRFS1, CDH22, ITPR2, PLCD3, NEIL3, GNA15, CACNG1, CHSY1, THSD4, SAMD12, ZDHHC14, SPTBN5, PPARGC1B, TMEFF2, VEZT, TTF1, CRISP2, HEXA, GATAD2A, MED16, RAB15, CHST8, CTCFL, MTUS1, PLEKHA6, LIX1L, COCH, CD79A, APOBEC3G, CREB3L3, PEMT, GAPVD1, TLNRD1, TNFRSF1A, CCRL2, IFT140, INMT, GGA2, LHFPL4, HOXC8, MGP, HEPACAM2, PLAU, DUSP5, CUTA, TRIP4, RORB, ASIC2, SP4, IL12A, PRMT8, MAGI2, SNX25, CMBL, PIK3R1, PCDHA2, PARP1, EAF1, KLHDC7A, NGEF, PKD1, PAX6, YOD1, HOXA3, GPR158, PTPRN2, TBX4, FRMPD2, ARHGAP25, CADM1, CAMSAP1, PCNT, CA7, MSC, TNXB, COL23A1, GHRL, SFXN5, MBNL1, CDC42, CTSG, LMBRD1, TMPRSS4, IL18, RTP5, MAT2B, THEM4, SERPINA5, TRAF3, THSD7B, TBX15, ZNF528, GJB3, LPCAT3, LCN12, CYFIP2, SLC44A4, XDH, JTB, NOSTRIN, JAKMIP3, JDP2, AOAH, PIK3IP1, PLEKHH3, RALY, SELENOI, PKD1L1, COL18A1, IL18BP, DISP1, KAT8, PSME3IP1, THSD1, KBTBD7, DTX1, MTHFD2L, MTCL2, HPCAL1, TNS1, CDS1, SYNE1, TM4SF1, PPM1H, MLPH, TSPAN18, USP35, CD36, KLK6, CELF4, UCP3, B4GALNT2, DGKB, TMEM167B, ZSCAN18, ARHGAP24, SRL, RBM24, VTN, RNF43, STT3B, EHD4, CFLAR, C1orf87, SEMA4D, AIFM3, CSMD2, ZBTB40, MYLK, GJA5, DMRT2, PRR35, LIME1, ARTN, ATXN1, DLG2, SLC34A2, SLC34A3, CRTC3, PDE1C, RORA, PRDM13, AUTS2, DZIP1L, PPP1R16A, OGFOD3, TMEM63C, ZNF581, LTBP2, CYP4F12, MIA3, CDK14, ZFTRAF1, CLASP1, CCDC116, S100B, PARP10, MANF, FHL3, HHAT, GDPD3, VPS52, IL33R, MS4A15, THADA, RUNX1T1, A4GNT, CNR2, ANTXR2, MAP7, TNFSF9, KCNN1, KIFC1, KCNH2, GNA11, RSPH14, ITIH2, UGT1A10, BBLN, RNF149, THRSP, GPR132, LDLRAD4, CLTCL1, CIB4, HMCN1, FLOT2, ATPAF1, ACTR5, GSC, CHST13, NKX6-1, ANKRD22, DNAI7, LRP8, TMEM71, CLDN8, SLC38A9, SLC6A19, IPO13, NOS1AP, ZNF774, SAYSD1, RGL2, INPP5D, CSF2, CD96, TBC1D24, SPINT1, EPB42, CEMIP, PRDM8, DNAJC30, SLC2A1, LMTK3, DENND1C, NAT1, NFE2L2, CHAF1A, FGF18, LRP2, GALNT9, BLCAP, GCNT2, DDAH2, SMPD3, NPTN, FGFR2, JAK1, REG4, ITGAX, PHGDH, PROCR, EPB41L1, CREB5, CHRM4, CHMP4A, ATP8B3, RUFY1, MYOM2, XKR6, CDH26, IYD, THEMIS, ST3GAL6, PROX1, PTK2B, ADAMTS13, CD274, NGFR, APC2, TGFBR3, TNS3, ABCC3, AHRR, AMMECR1L, AGPAT3, MAD1L1, SCOC, TMEM8B, CAPN15, CASKIN2, DNAH6, OAS1, LONRF2, INHBC, UNC5B, SS18L2, PRDM10, PNPLA1, RAP1GAP, PER1, AFAP1L2, GALNT8, PRKAG2, TIPARP, GZF1, ZNF8, MSLN, ECHDC3, ELK3, ACVR1C, SPDYA, ZFTA, DPH1, PPP2R2C, HEG1, NICOL1, ALDH3B1, SLC18A2, PLXDC1, ATP11A, S100A5, VAV2, TMEM63B, NRF1, CDC50B, LIPA, FMN1, LRBA, MGARP, IL36R, IRX2, UBE2E1, PARN, FIG4, DNAH10, TSPAN5, CXCR1, SCN2A, UBE2F, FBXL4, NTNG1, SEMA6A, BAIAP2, INPP5A, PRICKLE1, ZBTB7C, ACER3, AP2A1, TMEM41A, NRP2, GYPC, ANKRD33B, KCNMB2, ZBTB22, URAD, EBF3, FAM3C, CRISPLD2, TRPM2, NFIX, MAN1A1, PROZ, INF2, FCAR, STMN1, SLC43A3, POLR3K, TCF7L1, CRB2, GOLGA3, PHACTR2, GRK5, ACVR1, TP53INP1, PCDHA6, NOXO1, ANXA5, CPNE5, DAB1, CXXC5, SHROOM3, DHRS7, KRT13, CHRNA4, GATA4, PLEKHG6, EPOR, OR2L13, PRRT1, DOK7, BOC, TRIM63, LRMDA, TBC1D14, CDC14A, SDK1, CBFA2T3, SRCIN1, SYCP1, EIF2AK2, TMEM100, BMP1, REEP4, RAD51B, ASCL2, CCDC57, CAMKMT, KPRP, LAMC1, ZNF395, STK39, OXSR1, WDFY2, TBC1D1, PIK3R2, AQP11, SLC16A3, ONECUT3, GRIK2, AP2A2, KLF6, GRID1, DIAPH3, MDFI, KCP, RIOX2, KCNJ11, SYNC, ANGPTL5, GGT6, TGM5, RNF186, POPDC1, SRSF7, SPRY4, PROSER1, TM6SF1, ANKH, BCL6, UBE2Q1, WNT9A, MUC15, EFHB, PLCH2, SPATS2, SLC5A10, WIZ, P2RX7, ALKAL1, PCDHB8, FOXP4, EIF4E, HSP90AA1, PINX1, CASP1, OLFM1, TNIK, SLC26A8, CEP170, VSIG2, STRA6, SHB, TMEM132D, TBC1D7, TTYH3, TRAK1, ANKRD10, PAQR7, FUCA1, AP1S3, ADAMTS9, GRAMD2B, TAF11, CROT, TAP1, DKK2, SLC30A2, IL17REL, ERICH4, ASIC4, ICA1, ASB1, SHTN1, TIAM2, CBARP, RAP1GAP2, ZNF469, TOM1L1, NADK, LBR, RTN1, FN1, FHDC1, PHLPP1, FMNL2, SINHCAF, ARAP1, MPZL1, FTO, LRCH4, TPPP, CES4A, TUT4, BST2, CCL14, DUS1L, RPH3A, ARHGAP40, ADGRB1, ATF6B, EZR, BRF1, ABHD17C, UNC5C, ITGB7, KLF16, KIAA1217, ACTN1, NEK6, MAPK10, EPN3, PHETA1, LMNA, MYOF, NFATC2, HCLS1, ABCG2, SPIDR, POLG, EQTN, NOTCH4, ZNF148, SLAMF9, SGMS2, FEM1C, CXCL12, DYNC2H1, NFE2L1, AKAP12, ASPG, CSF1R, GATB, FADD, GCOM1, MGAT4B, PLPP4, ADH6, ABCB8, CCNY, LRATD2, RELL1, MAML3, LRIG1, MGA, C6orf89, RHOJ, LIMD1, TMEM120A, IGSF21, PCDH9, CEP112, SNAP29, PCBP3, PRKCA, SLN, LAD1, KIF6, HKDC1, CTDSPL2, ZMYND15, AP1S1, KLC4, RINL, RIMS3, S100A4, DOCK9, GRAMD4, IL6ST, GOLIM4, WWTR1, MTMR12, OR1G1, SLC26A9, NMNAT2, SH3RF2, FRMD8, LCN2, PEAR1, TRERF1, CGN, CDSN, SLC4A11, DLGAP2, SQSTM1, PAK2, PAK5, GRIA4, LANCL2, CYRIA, DDR1, FANK1, DMRTB1, GLIS1, SYT12, ESRRB, VWA7, TRIM22, PRKAR2B, SLCO1B3, RP1, KRT12, TPRG1, ABHD12, ZC2HC1B, CYB561D1, C2orf81, TRAPPC12, YIPF4, CD247, MAB21L4, SEMA3B, B3GALT5, ZNF589, EGLN2, WBP1L, GCNT3, ZFHX3, MUC4, CHLSN, CRH, NBEAL2, TRIM72, MAP3K10, ENO1, DUSP3, CRTC1, PDZK1, KCNJ1, GPNMB, ADAM12, RNF144A, NSMCE2, SLC67A1, ZNF862, PRXL2A, KLF3, DCSTAMP, MIDEAS, HSPA14, WNT10A, NGF, EDEM1, FNDC1, ELOVL5, IMMP2L, IFFO1, ETNPPL, PLCXD3, CNGA4, AOPEP, PKP3, CCDC190, ABI1, MICAL2, CA12, APBB1IP, RGMB, BCL3, PRLHR, AGR2, TECR, THBS3, FOXN1, SLC2A5, RASL10B, VGLL4, NR2F2, IL21R, DNAH2, VAT1L, MCF2L, IZUMO4, EVPL, SYT11, RREB1, SEMA6C, DHX58, PLEC, CNIH3, FAM135B, MFHAS1, TNFRSF10B, MEIOB, DMTN, ACOX3, RFLNA, DNA2, ATG12, EGFR, TMPRSS13, ABTB3, MYO1G, BTBD17, TMEM131, AXIN1, SERPINE2, ZNF423, TNNC1, NPHS1, LYSMD2, RNASE7, NFATC4, WDR83OS, EYS, SCARA5, PSD3, PPP2R1A, SLC29A4, CPN1, FBLN7, PRRX2, SLC16A1, TENM2, INPP4A, LIMA1, ANK2, LHFPL3, CD40, SLC7A8, CTTN, IGFBP4, XYLT1, RAB27A, FBXL18, KCMF1, BRD4, KAT6B, GALR1, TNFSF13B, SMAD7, PABPN1L, PLXNA2, HS3ST3A1, NATD1, MOB1B, DNTT, MRPL14, RNF220, ZBTB20, SLC9A3, INS-IGF2, NCOR2, PDE7B, SPOCK1, GLI2, GIGYF1, LLPH, SPRED2, CIT, TTLL10, FCMR, MSI2, HLA-DMA, PFDN1, PPFIBP1, TNFRSF8, SLC4A4, SLC6A5, SNED1, TPK1, NREP, OR56A4, LTBP4, B4GALNT3, ARHGDIB, GMPR, KCNH4, TMEM79, RBMS1, SUSD5, CMSS1, UBTD1, SNTB1, GLI1, RIN2, ARHGEF10L, FBXL7, EIF4G1, RBPJ, TACC3, TMEM169, SSBP4, PTPRG, TREM1, ADK, KSR2, EIF4E1B, ATL2, SH3RF1, NIBAN3, LAMB1, APBB1, AFF4, NKAIN4, LPP, FBN2, TNFRSF10C, MPRIP, FLI1, NELL1, MYL11, GNPDA1, CCNP, SPTBN1, FRMD4A, ZFPM2, HMGA2, LZTS2, MYH6, DTD1, NOX3, S100Z, ARL8B, NALF1, ZBED4, EMCN, CFAP74, ASIC3, RGS14, PERP, LRRC15, NHERF1, TACSTD2, NCR2, ATP10A, QSOX2, JAZF1, S100A10, SVIL, XPNPEP1, ARID1A, TMEM64, GNAO1, CYP4B1, DTX4, ANO10, OTOS, GNG12, PPP1R18, SPC24, RGS10, NPY, AKR1C8, ARL8A, GXYLT1, NXPE3, ONECUT1, ZMAT4, CACNA2D3, KLK10, REV3L, GPR162, CD59, CFD, ADARB1, KCNMA1, NME9, ANKRD55, ANO7, FMNL1, ACVR2B, METRNL, PKNOX2, CYP3A43, RHOV, SLCO3A1, AFAP1, ALDH3B2, RHOH, SUSD4, MAPKAP1, DNAJC5B, TBCD, GTF2A1, PEX3, LGR6, FKBP5, ATG9B, OR7A5, SDK2, GPX4, UCN3, HTR5A, ABAT, LGALS9, RNMT, MRAP2, GLRX, PAX1, SLC30A1, HTR2A, CACNA1C, HPF1, CAMK1D, AKAP13, UBE2L3, EXOSC2, EVX2, UMODL1, FOXK1, CCL15, BRD3, PPP4R1, TTLL8, SMARCAL1, RNASE6, RIMBP2, ZNF648, NXN, CREB3L1, HCFC1R1, WWC1, BMAL1, TRIM50, AIRE, PTTG1, F7, NEDD4L, CXCL17, CAMK2A, AKT2, DGKZ, P4HA2, TNRC6B, RGMA, NKX2-5, CAPG, CASZ1, BLMH, GRIN2D, LGR4, PTGER4, BICDL2, TAF1B, PLA2G3, TEDC1, WFDC3, SH3BP2, CLYBL, PI15, RAB31, MYT1L, CADPS2, MSRA, SLC43A1, HIVEP3, KLK12, NHLRC4, PDGFRA, ITPK1, RHBDF1, ARPC5, ENOX1, DNM3, RPS6KA1, TMPRSS3, CERS3, PCDHGA4, ELP3, PDRG1, NDUFA13, MAP4, LARGE1, FSHR, PDE6A, SCD5, FGF3, SLC39A12, PAX9, LHFPL2, TSKU, USP22, SLC25A25, HOXB3, CRCT1, LDB2, ADGRD1, DEPTOR, SSH1, TSHZ2, CHCHD2, ST3GAL1, MAB21L1, STX18, LAMA5, DPF3, LRP11, MGAT5B, ILDR1, KRT6C, CCDC85C, TNR, ANKRD11, PXYLP1, MMP2, DTHD1, RASAL3, ADGRA1, GPR139, WNK4, SP7, PGAP2, ZKSCAN1, TSGA10IP, BEGAIN, HDLBP, P3H3, TSC22D2, HOXA5, CCDC124, INSIG2, RUNX3, PRKCB, ZSWIM1, BHLHE41, TRIM27, NTRK1, SBK1, ARHGAP22, WSCD1, DPP9, SLC1A7, ATG7, TOX, GJB2, RIN1, EXOC4, SEPTIN9, CDK5RAP2, MALSU1, CRACR2A, KLF5, ZDHHC18, NAV2, SDC1, PFDN6, NCOA4, ZC3H12D, RPL23, RASSF3, FBN1, LY6G6C, RAB11FIP3
Column: 13148_2017_346_MOESM7_ESM.xlsx-Table_S5-GENE_SYMBOL
Caption: mutated (3312 hypomethylated and 1251 hypermethylated probes) compared with PTC BRAF wild-type (Additional file **7**)  Differentially methylated probes in BRAFV600E PTC samples. Legend. FGD functional genomic distribution, CHR chromosome, DMR differential methylation region, RDMR reprogramming-specific differentially methylated region, CDMR cancer-specific differentially methylated region, ND not described, NA not available, NS not significant. (XLSX 624 kb)

Genes (1424): PAQR6, OTOS, MMP7, RIMS4, KIZ, MREG, TSPAN7, MLLT11, SLC25A33, IL17RD, MYCN, IFIT2, CHCHD10, TNFRSF12A, CACNG4, SHC3, GPR83, SYTL4, SH2D6, CCN2, NCF2, ATP1A1, CD36, GLDC, GBP2, GBP3, DPT, MMP11, CYBB, GNAO1, FXYD3, ETV7, ATP8B4, TMEM154, CD164L2, GABRB3, ID4, VLDLR, INPP5D, SCG5, RARB, CKLF, ZFP36L2, NUSAP1, ZCCHC18, PDLIM4, PHLDA2, HBD, STRA6, LIPI, RHOBTB3, EPPK1, FERMT1, KLK8, VASP, PLXNA4, BCL2L11, DOCK10, CHST6, KCNJ2, RIN1, KLHDC8A, RASGRF1, CCL18, CDH13, KCNAB1, RUNX2, GPM6B, MPPED2, ITGB4, SCML2, MED13, SYT1, CHEK1, SLC27A6, FJX1, ADAMTS14, PMEPA1, GRIK4, TMPRSS6, TNFSF15, COLEC11, RXFP1, CPXM1, FCGR2A, PLEKHH1, SLC6A6, GJB4, H2AC7, FBLN1, LPAR5, RNASET2, ZNF804B, ECE1, CXCL16, HBB, PHF19, TMEM100, C6, GPR84, SPATA18, ADORA2B, PAPSS2, SSX1, GLS2, HLA-B, KIF12, CLSTN2, MTCH1, SYDE2, MSR1, PC, SLC35D2, JUP, SLC47A1, KCNIP3, CRHBP, ELF3, VCF2, ATIC, PLAG1, MFAP4, CCDC33, ASPA, TDO2, VIPR1, CD55, ZFP69B, RSPO4, FAT4, EML1, ALDH1A1, LONRF3, TMC8, GINS1, E2F2, ASPM, MYOC, SH3BP2, TFCP2L1, CNOT12, HSPA1A, COL8A2, NWD2, SLC16A2, ARL4D, MS4A14, MEOX2, PRPS1, PIGQ, RERGL, TSHZ3, KLK7, CGNL1, ADM2, ETV1, IL1RAP, FAHD2A, TNFSF9, HDC, SLC9A5, TMEM163, XIRP1, TNFRSF10C, FAM111B, BCO2, SPINK2, ZNF541, RDH5, LTB, ENTPD1, DEPTOR, RIMS3, PTK2B, HRH1, TRIM14, COL1A1, IL1RN, CSRNP1, NDRG2, DSC2, HJURP, TUSC3, TMEM139, TGFA, NRCAM, PRKX, POLD2, LYPD5, PALM, RDH12, PLCD3, FAP, CACNA1C, DLGAP5, FCGR3A, CNIH3, SYNE1, CXCL12, UHRF1, PRPH2, MAMLD1, KCNK5, SAMD5, TMC6, MCTP1, XDH, ANLN, RYR1, SLC26A7, SORD, MEIS2, GALNT18, APOE, SPC25, IRS1, ANKK1, APOD, UBE2QL1, GON4L, ADM, S100A1, ERBB3, LEMD1, NCAM1, GAS1, APOC1, LRRK2, RPGRIP1, PLCD4, TNS3, ADHFE1, LIPH, DIS3L2, SLITRK5, SH3BGR, IKZF2, MUC1, KCNJ5, FOLR3, SFTPB, PRKG2, PARP4, SLPI, LILRB4, HLA-DPA1, MAGED4, PELI1, NDC80, SLC34A2, MEGF9, DPP4, RASGEF1A, FBXW10, HPCAL4, CDKN2A, CDKN3, SPI1, CSF1R, ZDHHC11, CDH2, OBSCN, PHACTR3, EGR2, NTN1, BTNL3, TLR2, FOXQ1, WFS1, SDC4, NAB2, ANXA1, KHDRBS2, CLMN, ANKRD37, ABCA6, TMEM47, COL27A1, PPP1R1C, DUSP6, NEB, VIT, CSF2, FPR3, PIP5KL1, PRY, NEXN, EEIG2, GLT8D2, HHIPL2, EHF, GSDMB, DTX4, HLA-DOA, EEF1A2, EDN3, ENTREP1, CLDN1, FGF13, ST18, PSD3, CXCL17, KLK12, FHL1, GOLM1, LCP1, RAPGEF5, ZNF217, UNC80, TPO, SAMD4A, PLXDC1, HLA-DQB1, STEAP2, CCDC85A, ST3GAL5, KCTD16, TMEM171, LINGO1, CACNA2D3, ICAM4, HIP1, TM4SF1, MTMR11, GSC, TRIM54, E2F7, PRICKLE1, TPM4, CLDN8, CORO2A, IL4I1, MRTFB, RIOX2, PDE1C, ADAMTS3, PLA2R1, ASPNAT, EDA2R, LRP4, FAS, AIF1, FZD5, DCDC1, CHODL, RELN, SIPA1L2, BMP2, RHBDL2, SLC17A5, BCAS4, ATP10D, ATP6V0E2, PLEKHG1, C2CD4A, CCDC88C, MET, UXT, PAX1, ZKSCAN7, PTCD2, BCAT1, OSR1, AAK1, MRC2, DMD, IYD, BHLHE40, CDH6, SFRP1, CDCA5, CEP55, NUF2, KLK11, ATP4A, IL6R, RADIL, TRIM36, ASPHD1, UGT2B7, NMU, STIL, BMP8A, GARNL3, RUNX1, B3GAT1, GGCT, GRAMD2A, KNL1, LRRIQ1, LRIG1, FAM181B, BRSK2, FXYD1, CD33, TPPP, CASZ1, MUC21, TGFBI, CSTA, DIO1, NOD1, RAP1GAP, ALOX5, FAM43A, RPS6KA6, CDHR3, LMOD1, UGT8, ELMO1, MATN2, TYROBP, MME, VPS13D, PCDH11X, PLEKHG2, SPRY1, HES5, FOXM1, PLA2G7, PRSS23, RCAN1, OLFM1, MST1R, SLC7A5, GAP43, SEMA6A, EPHB3, APOBEC3H, INPP5F, APOA1, WDHD1, KCNA2, DNALI1, ALDH1A3, SLC35F4, JPT1, MYBPHL, WSCD2, WNT11, UNC5CL, TBC1D4, TMEM215, PRIMA1, PRKG1, DPP6, TMEM120B, CAMK2N1, UGT2B11, ZNF730, SELL, GPER1, EBF3, KCNN4, FAM167A, PODN, BIRC5, GRB14, GHR, GRIP1, RGS17, CCN1, AGTR1, CX3CR1, BLNK, HTR1F, MVP, NRP2, CDH16, PDZK1IP1, ATP1A4, GJA1, KIAA1217, REEP2, INPP4A, SGCD, RYR2, TTC39B, EIF5, CDC42EP2, MS4A7, TECRL, HLF, MDFI, HBA1, DHRS3, KIT, KCNQ1, MYO1G, GPX3, MCUB, PTPN20, GJB3, PLAUR, EFEMP1, ICAM1, NPDC1, TTYH2, DGKI, FRMD3, KLHL10, ARHGAP24, TRIM45, AMIGO2, RSPH6A, EPS8, TSNAXIP1, PLSCR4, NRXN1, COPZ2, CCL14, REN, IL22RA1, IER5L, PMAIP1, TNFAIP6, FANCA, IGSF6, TRIM50, VCAN, JUN, FGF1, CRYAB, BTN3A1, LYPD1, EBF4, HMMR, SFN, BMP1, CC2D2B, BEAN1, TMT1B, SERHL2, CCDC68, ARMCX3, AOC3, PLEKHH2, HES6, NUPR1, MTMR7, MT1F, SYNM, HFM1, BAIAP3, ODAM, HEY2, H1-0, QPCT, SVEP1, ELF4, PHEX, NRIP1, ALDH7A1, ZMAT3, CDSN, H1-5, DCN, KRT80, SLC26A4, TREM1, GRHL1, TMCC2, PROX1, IVL, ACKR3, E2F1, ANKRD20A1, TUB, CACNB4, FCGBP, PERP, ANKRD18A, KCNK12, PTX3, S100B, RAD51, COL10A1, SDF2L1, MMP15, PDZRN4, MAFB, CDH15, COL8A1, ALOX15B, MTARC1, S100A11, ID3, DMRTB1, IPCEF1, DDX52, OIT3, ACOT7, SPECC1, DNAI7, GDF15, SOX11, QSOX1, HCN4, KIF15, ADAMTS9, CDH3, INHBA, ETV4, CTSS, STAT1, RAC2, TFPI, LEF1, CMTM3, DIO2, FAM20A, PRUNE1, IGSF1, TMEM200B, EMCN, ALOX5AP, RXRG, POLI, ZNF469, GRIN2C, EGFL6, GADD45B, IHO1, ARHGEF28, TOP2A, MACF1, HOGA1, HS6ST3, PKP2, FMO2, PLPP2, SEZ6L2, NFAM1, HAND2, MTHFD1L, KCNK2, CDC45, HAVCR2, CRIPTO, EFHB, EBI3, HMSD, TET1, VIP, NT5E, BUB1, CPAP, ADH1A, GNAS, HSD17B6, IGFL2, PDE9A, MNDA, OGDHL, SORBS2, TGFB1, MALL, MYO3A, SNAI1, TRPC5, GCOM1, PRR15, TREM2, SPAG5, NMNAT3, MARCO, NUCB2, ABR, SELENOV, SLC26A9, ARHGEF4, MCF2L, MIOX, DPY19L2, SUCNR1, TOB1, SUSD4, DST, PIEZO2, MID1, KLK10, GLUL, FHDC1, MT1X, EDIL3, KRT14, LAMC2, AKAP3, PTGER3, TRIM39, GRP, ID1, SYNGR1, KCNA1, PDE11A, HLA-DRB5, GSTM2, MYEF2, HLA-DPB1, CYBRD1, MSMP, PRPS1L1, MXRA8, SHANK2, PEG3, OMD, SMOC2, ZNF711, RASD2, CTSB, NLGN1, FRMD5, TPX2, PRDM16, TG, RNF19B, AXIN2, MAP1LC3A, COL23A1, PLCH1, ACSF2, MICAL2, SLCO4A1, DOCK9, EPHA4, PNP, IGFBP6, TCEANC, DCSTAMP, NECTIN4, ABCC3, DACT1, SLC35F2, BNC1, LRG1, ROR1, FBLN5, MYOM3, TMEM232, SOSTDC1, TBX22, CDC14B, DYNLRB2, ST6GALNAC5, PABPC5, TNS1, TNN, GNAI1, UCN, NOL4, MAT2A, ZCCHC12, GRHL3, LAMB3, RGS16, CNTNAP3, BBC3, CKS2, TMSB10, TNC, UNC5B, LGALS3, OR2T12, CFB, SLC43A3, ST8SIA4, CYTH3, TOMM34, NEBL, PAK3, PRDM1, MBOAT7, CWH43, IRAK2, SOD3, OR7G1, TRIM29, IL17D, DRAM1, RSPO3, PAIP2B, VGLL3, PLEKHA4, SNX10, SCEL, SNRPN, NHS, C1QTNF7, ZFPM2, CHST11, KRT15, CD109, VEGFD, GABRB2, SPIRE2, PPP1R1B, OLR1, HPGDS, KATNAL2, FXYD6, TCF7L1, SEMA3D, ACAN, GATM, LAD1, PROC, LILRB1, GGT1, TCERG1L, PWWP3B, FBLN2, AIF1L, LRRC2, MYCL, ITPR1, ADRA1B, CTXN1, B3GNT3, NETO2, EPHB1, CUX2, PCDH9, PDE5A, HKDC1, SALL4, QRICH2, STAT4, BTNL9, MEX3A, DIRAS3, NFKBIA, PLAU, MYBPH, SACK1D, TIMP1, LZTS1, SCD, TYRO3, MT1G, TIAM1, F10, DIAPH3, SLC27A4, FAAH, RNFT2, HSPA5, CCM2, VASN, FMOD, SPOCK2, HHEX, COL13A1, ZFP28, SLC25A15, SLC24A3, ENPP1, TBC1D2, RASSF5, CHRFAM7A, CCDC146, KIF25, PARP14, CEACAM6, SNTA1, ABTB2, CEMIP2, FBXO41, GRM4, TMEM79, FZD8, CDON, WNT4, TBX5, AQP4, SULT2B1, GABBR2, MPZL2, EYA4, PLEKHN1, TGM2, SCUBE3, PCLAF, RIPOR2, CNGA1, TK1, PRR15L, FXYD5, BNIPL, JAK3, SERPINA1, SMAD9, ZNF222, PBK, CAMK2N2, LIPG, SELENBP1, FNDC4, CCNB2, KCNAB2, ISM1, ADORA1, VSIG4, RUNX1T1, EZH2, TSPAN32, MDH1B, TBX1, SCGB2A1, NTM, VSTM2L, DOK6, ENDOD1, MT1H, CITED2, EML4, RAB11FIP1, MAP2, CLDN5, MCTP2, BMAL2, CIB4, SH3RF1, FLRT2, CLDN2, CBLN1, IFT25, F2RL2, SUSD1, SCN3B, ACKR5, SCNN1B, PTP4A3, RPS6KA5, PTPRE, FRAS1, KCNMB2, MANEAL, SNCA, PI4K2B, DOK7, BTK, KIF18A, USP49, GJB6, CRTAC1, FHL2, PAX8, CCL17, ARHGAP36, TGFBR1, CCND1, SNX22, TMEM130, CCDC121, LYVE1, CENPU, EPHA3, ROR2, MRPL14, CYSLTR2, CLDN10, FOLH1, ABCC6, IMPA2, CTSG, ASXL3, CD300A, FPR1, SERPIND1, ABCA4, BASP1, SPOCK1, SRF, UNC13C, MS4A6A, ASGR1, GAS2L3, PLK3, PCDHAC2, TIPARP, WNT3, SPACA5, TIFA, ADAMTS5, TENM2, POMC, TRA, TCEAL2, PAX9, TNFRSF10A, DRC2, MOB3B, PCED1B, ABL2, MC1R, APBB2, CAVIN2, AKAP12, CENPM, CHI3L2, LGALS1, CRABP1, TIAM2, CHI3L1, DNAH7, FGFR2, MYCT1, SPINT1, CATSPER1, MYOT, GNLY, SCPEP1, SCP2, TNFSF11, SYT12, NUAK2, ADGRE2, LYN, IER2, FN1, CNTFR, MAGI2, TAPT1, CENPF, LY96, MELK, GCSH, PLEKHM3, TACSTD2, SYTL1, ESYT3, CDT1, FOS, PDGFA, TMEM178A, TSC22D1, SLC7A2, SYTL3, ETNPPL, STAC, LIFR, JAKMIP3, LTBP1, SEL1L3, PXDN, USP44, CYP2S1, BTBD17, AGR2, ERO1B, CYP1B1, ARPC5L, CKB, CARD9, ADRB1, STMN1, PPP1R42, C5AR1, HGD, ZIM2, DNAH6, IGFBPL1, PYGM, ZNF775, STK32A, TAFA5, HSD11B2, CST6, LRP2, IDO2, CD44, FANCI, ABI3BP, TAL1, MT1M, MAPK4, RAG1, LGI4, KCND2, SDC3, VDR, HMGA2, LY6G5C, GLT1D1, TIMP4, F2R, CELF4, NGEF, ARC, CLEC2D, KLC3, OGN, NKAIN4, G0S2, ARHGAP23, YIF1B, PRKCQ, SLC22A4, KCNIP4, ACTN1, XPR1, NELL2, UBE2C, ADAMTS18, CHST2, CCL13, PARD3B, GPC3, BCL2, DLG4, KCTD8, KY, SPATA17, CCL21, PPARG, PEAR1, PCOLCE2, MAN1C1, IL20RA, TOMM5, LAYN, PRKCE, ERAP1, TM4SF4, TYMS, PNMT, DLG2, UBTD1, MPZL3, CCR1, FBXO15, ELAPOR1, NR4A1, COL9A3, METTL15, IGF2BP2, EPHA10, ANKS1B, LONRF2, SLC17A9, AVPR1A, BMAL1, ERCC6L, LCN2, TMPRSS4, FBLL1, ANGPTL1, HTRA3, GPM6A, DUSP5, TNFSF4, F12, RILPL1, LAIR1, ERP27, MGAT3, NAMPT, ADGRV1, EMID1, PCP4, INHBB, CLDN16, TCEAL9, CDKN2B, PGF, TNFRSF21, CITED1, ASCC3, MSRB2, DHDH, GPX6, LINGO2, MLLT3, NPC2, ITGB2, PTPRQ, STMN2, MAP3K8, RNF150, LMTK3, ADGRL2, MCM4, TNIK, CA4, FOXP2, TRAPPC6A, FBXO2, LRP1B, HMBOX1, PROM1, KCNJ13, LRRN4CL, KIF23, CLUL1, MT1E, PID1, MAB21L1, TRIM58, FOLR1, ITIH5, GLDN, LRRC7, GPR37L1, HLA-DQB2, LAMB4, CPA3, ATP2C2, CFAP74, HK2, S100A6, C4A, SH3GL2, NOD2, CHRDL1, ECM1, MDK, CTSH, PDLIM3, SDC2, NXPH4, PHYHIP, LILRA6, CDC42EP1, SLC1A5, AKR1C1, RAMP1, KCNS3, DUSP4, SLC39A14, KLHDC7B, CTH, CSGALNACT1, FGF7, SNX25, GGTLC1, UST, CPXM2, SIGLEC15, TESC, PLAC9, TUBA4A, GLI1, DDB2, HPN, DZIP1L, TLE4, FLRT1, PKHD1L1, ZMAT4, OCA2, ACAT1, CRYBG2, POU2F3, GPRC5B, NT5C3B, STXBP5L, COL4A6, EPB41L4B, PFKFB2, FTCD, PRELID3A, BRD7, H1-1, IFT70A, FOSB, TNNT3, XKRX, RNF112, PPARGC1A, KIF19, SCARA5, DUSP1, TC2N, ETV5, COMP, ABCA8, FOXL1, LRATD1, GALNT7, MYH10, GALNT17, BID, CBLN2, IGSF21, BEX1, IRF5, CXXC4, TGFBR3, SULT6B1, SPATA4, CALR, AGPAT4, LAMA2, ATP11A, FOXJ1, FAM13A, WASF3, GALE, AOX1, ARHGAP20, TFF3, SLC4A4, THRSP, LAT2, AKR1C3, NFE2L3, MT1A, LYRM7, ZNRF2, SYCP2, SRL, KLK3, B4GALT5, CREB5, TP53INP2, ITPR2, SKA3, KALRN, TRPM3, CCDC110, RAB27A, UPP1, SOCS2, CCDC40, IGSF10, WWOX, EVA1A, GADD45G, MT1B, EML6, GRIK2, TTC39A, LAMP3, HSPA8, ACACB, LDLR, RINL, CH25H, CNTNAP2, SPATA9, SLC5A8, PAQR4, PCLO, CD24, DLGAP4, ABTB3, CST2, CASP12, P4HA2, PLEKHG4B, IL21R, FOXA2, TIPE2, L3MBTL4, LYST, NWD1, HSPB8, MMRN1, CDH4, WNT10A, RTL4, MTARC2, ITGA3, ANO5, RAG2, SLAMF8, CXCL14, TMEM92, STARD13, FREM2, PRSS2, TENM1, FUT3, DNAAF1, PROS1, MTFR2, LST1, TNFRSF11B, MSN, SLC1A1, WDFY4, HSD17B3, TRO, RANBP3L, CFD, ARHGAP19, ZDHHC11B, CYP7B1, LPL, GSTM3, ACSL5, CFI, DEPDC1B, FABP5, ICAM5, ARSK, HRK, PLEKHA8, OXTR, MRO, GNA14, HPSE, SEC14L3, PBX4, SH2D4A, C1QC, TPD52L1, AP1G2, RCC2, ACP5, GSTM5, GSTM1, P2RY6, CD276, SHCBP1, KDELR3, PLA2G10, CLEC7A, SMC1A, NUP62CL, ENTREP2, SYNDIG1, CTSC, TMEM108
Column: 13148_2017_346_MOESM4_ESM.xlsx-Table_S2-GENE_SYMBOL
Caption: FC >2. The comparison of these results with TCGA database, confirmed the involvement of 1**4**  Expression analysis of PTC versus NT and comparison with TCGA database portal. Legend. FC fold change, FDR false discovery rate, NS not significant, NA not available. (XLSX 115 kb)

Paper: PMC5414166 (part 1 of 2)
